Paper: PMC8141864
Source: Rummagene, which extracts columns of genes from supplementary tables. Genes are given as human symbols even where the study used another organism, and not in the table's order.

Column: fcell-09-647717.nxml--Gene; fcell-09-647717.nxml--Unnamed_0
Caption: and TNP1 genes were positively and significantly (p < 0.05) related to bull fertility (**Table 4**)  Relationship among transcriptional abundance of selected genes and bull conception rateTPT1PFN1ZNF706CRISP2MDB4TNP2ADIPOR1TNP1IQCF1RACK1TMSB10TSSK6CR
Genes (11): ADIPOR1, CRISP2, IQCF1, PFN1, RACK1, TMSB10, TNP1, TNP2, TPT1, TSSK6, ZNF706

Column: fcell-09-647717.nxml--Transcript
Genes (10): RPL13A, RPL30, RPL31, RPL32, RPL37, RPS11, RPS12, RPS27, RPS3, TMSB10

Column: Table_1.docx-0-Genes
Caption: s. The primer sequence of selected genes for validation using RT-qPCR is given in **Supplementary Table 1**  Click here for additional data file
Genes (12): ADIPOR1, CRISP2, GAPDH, IQCF1, PFN1, RACK1, TMSB10, TNP1, TNP2, TPT1, TSSK6, ZNF706
